Paper: PMC9459691
Source: Rummagene, which extracts columns of genes from supplementary tables. Genes are given as human symbols even where the study used another organism, and not in the table's order.

Column: mmc6.xlsx-Sheet1-Unnamed_2
Caption: obtained 187 rapidly evolving genes (REGs) (Table S12), and 100 positively selected genes (PSGs) (**Tables S13**)  Table S13. The PSGs at the branch of I. io were identified by CodeML, related to STAR Methods
Genes (125): ABCF1, ABRAXAS1, ADORA2A, AHSG, AKNAD1, ALPK3, AP5Z1, APOBEC2, B3GALNT2, BAZ2A, BCAM, BMP2K, BNIP1, CAVIN4, CCDC81, CCP110, CD320, CD5, CEP126, CFAP161, CIMAP2, COL21A1, CRACD, CREB3, CRLF3, CSPP1, CXCL16, DAGLB, DCAF1, DDIT3, DNAJC2, DNTTIP2, DTHD1, EGR2, EIF2AK4, ERCC6, ERMN, ERP27, FAM124B, FAM180B, FEN1, FNDC5, FNDC7, FSD2, GDF1, GPATCH8, GRAMD1C, GUCA2B, IGF2R, IL9, INO80B, ITPKB, KIF20B, KLF11, KNOP1, LMF1, MAN2C1, MEF2C, METTL25, MOS, MPZL2, MSLN, MXD4, NCAPD2, NDEL1, NEMF, NEMP1, NIPAL4, NNT, NOP2, NPPA, OCA2, PES1, PIK3R4, PLEKHG2, PLXDC1, POLR1E, PRICKLE4, PTCD3, QPCT, R3HCC1, R3HDML, RAB20, RAD51AP1, RAI14, RAPGEF1, RB1CC1, RILPL1, RIPPLY3, RMDN1, RNF130, SDR9C7, SFTPB, SHTN1, SKAP1, SLC26A8, SLC8B1, SMIM8, SNX11, SRRM4, STAP2, STARD7, SUV39H2, TECPR2, TMC7, TMEM102, TMEM121B, TMEM135, TMEM138, TMEM139, TMEM150C, TMEM74B, TMPRSS9, TRABD, TRAPPC9, TUFT1, UBAC1, UBE4A, ULK4, URI1, WDR83, WHRN, ZBBX, ZBTB7B, ZFP36L1

Column: mmc7.xlsx-Sheet1-Unnamed_2
Caption: rapidly evolving genes (REGs) (Table S12), and 100 positively selected genes (PSGs) (Tables S13, **S14**)  Table S14. The PSGs at the branch of I. io identified by aBSREL, related to STAR Methods
Genes (172): ABCF1, ABRAXAS1, ADAM15, AHCTF1, AHSG, AIMP1, AKNAD1, ALDH7A1, ALPK3, AMPH, ANKEF1, APOA1, APOBEC2, APOH, BAG1, BBS2, BNIP1, BTBD16, C9orf152, CALU, CAVIN4, CCDC149, CCDC24, CCDC81, CCP110, CD320, CEP126, CERKL, CFAP161, CFAP20, CFAP61, CHAMP1, CIMAP2, CLDN18, CLEC12A, COL21A1, COL7A1, COPB1, COXFA4L2, CREB3, CRLF3, CRYZL1, CSF1, CSPP1, CXCL16, DCAF1, DDIT3, DHRS13, DNAJC2, DNTTIP2, ECHS1, EGR2, EIF2AK4, ERCC6, ERMN, ERP27, ETV4, EXOSC9, FAM180B, FAXC, FCN3, FFAR4, FLOT2, FNDC5, FNDC7, GINM1, GPATCH8, GRAMD1C, HACD4, HCLS1, HDGFL2, HGS, HMGCL, IL9, INHBE, INO80B, ITPKB, KIF20B, KLF11, KLHDC4, KNOP1, LIPG, LMF1, LPAR5, MAN2C1, METTL25, MFNG, MOS, MPI, MPPE1, MPZL2, MSLN, MTERF1, MXD4, NCAPD2, NDEL1, NEMF, NEMP1, NIFK, NIPAL4, NLRC5, NOP2, OCA2, OLR1, P2RY4, PATL2, PCED1A, PDZD7, PES1, PIK3R4, PLEKHG2, PLXDC1, POF1B, POLR1E, POU2F2, PRICKLE4, PTK6, PTX4, QPCT, R3HCC1, R3HDML, RAI14, RAPGEF1, RB1CC1, RILPL1, RMDN1, RNF130, RTN4RL2, SAP30BP, SCN4B, SDR9C7, SFTPB, SHTN1, SKAP1, SLA, SLC26A8, SLC35E3, SLC49A3, SLC8B1, SMIM8, SNPH, SNX11, SPRTN, SRRM4, SSC5D, ST6GAL2, STAP2, STARD7, STRC, SUV39H2, TAF1B, TMC7, TMED5, TMEM102, TMEM135, TMEM138, TMEM139, TMEM74B, TMEM87B, TRPS1, TSN, TWNK, URI1, VWA3B, WDR49, WDR83, WHRN, ZBTB7B, ZFP36L1, ZNF236, ZNF326, ZNFX1

Column: mmc5.xlsx-Sheet1-Table_S12_Rapidly_evolving_genes_identified_in_the_branch_of_I_io_related_to_Figure_4
Caption: with I. io as the foreground branch, we obtained 187 rapidly evolving genes (REGs) (**Table S12**)  Table S12. Rapidly evolving genes identified in the branch of I. io, related to Figure 4
Genes (177): ABCF1, ADORA2A, AIDA, AMER1, AMIGO2, ANKRA2, ANKRD54, APOBEC1, ATR, B3GNT8, BACC1, BBS2, BCL9L, BOC, BORCS7, BTBD7, CABIN1, CALU, CBLL1, CCDC97, CD5, CD93, CDC37L1, CHFR, CHODL, CLDND1, CNOT10, CRHBP, CRTC1, CSF1, CSK, CSTF3, CXCL16, CYB561D2, CYP24A1, DDB1, DDIT3, DEDD, DIPK2A, DLX2, DMRTA1, DNAJC2, DNAJC28, DNMBP, DNTT, DOK4, EDC3, EGR1, EGR2, ELF1, EMSY, ERCC6, ETV4, FAM131A, FANCF, FEN1, FLOT2, G6PC3, GDF1, GFRA2, GIGYF2, GINS2, GPHB5, GPR176, HMGCR, HOXD9, HPS6, HR, IL17RA, JMJD4, KLHL28, KREMEN2, LIFR, LPL, LUC7L3, MACO1, MAN2C1, MCM10, MELTF, METTL1, MLC1, MRPL18, MRPS14, MSRB3, MYF5, NANS, NDEL1, NDUFB11, NHLH1, NHLRC1, NIT1, NOL7, NPAT, NRSN1, NUBP1, NUP93, NXPH3, OCA2, OGFOD1, OPRD1, OTOA, PDP2, PELO, PHF1, PIGM, PKP3, POMGNT1, POU6F1, PRDM2, PSMC3IP, PTPN9, PUS7L, QPCT, RAB20, RAD23B, RAI14, RBPJL, RCOR1, RMDN1, RNF130, ROM1, RPH3AL, RPS19BP1, RPUSD2, RRAD, RTN4, RUNDC3A, RUVBL2, SALL2, SAMD11, SAP130, SDR9C7, SETD2, SFRP2, SGSM3, SHISA3, SHTN1, SKAP1, SMPD4, SNX11, SOX15, SPAG4, SPATA6L, SPDEF, STUB1, SYNPO, SYNRG, SYTL4, TAF1B, TAX1BP3, TCTN3, TDP2, TECPR2, TFB1M, THEMIS, TIMELESS, TMEM135, TMEM182, TMEM218, TRAPPC4, TSN, TULP4, UBE3A, URI1, UROS, VASH2, VWC2L, WASHC4, WDR83, ZBBX, ZCCHC4, ZDHHC15, ZNF281, ZNF318, ZNF341, ZNF598, ZNF641

Column: mmc8.xlsx-Sheet1-Unnamed_2
Caption: genes (REGs) (Table S12), and 100 positively selected genes (PSGs) (Tables S13, S14, and **S15**)  Table S15. The consensus PSGs between aBSREL and CodeML, related to STAR Methods and Figure 4
Genes (90): ABCF1, ABRAXAS1, ADORA2A, AHSG, ALPK3, APOBEC2, BNIP1, C9orf152, CAVIN4, CCDC81, CCP110, CD320, CEP126, CFAP161, CIMAP2, COL21A1, CREB3, CRLF3, CSPP1, CXCL16, DCAF1, DDIT3, DNAJC2, DNTTIP2, EGR2, EIF2AK4, ERCC6, ERMN, ERP27, ETV4, FAM180B, FNDC5, FNDC7, GPATCH8, GRAMD1C, IL9, INO80B, KIF20B, KLF11, KNOP1, LMF1, MAN2C1, METTL25, MOS, MPZL2, MXD4, NCAPD2, NDEL1, NEMF, NEMP1, NIPAL4, NOP2, OCA2, PIK3R4, PLEKHG2, PLXDC1, POLR1E, PRICKLE4, QPCT, R3HCC1, R3HDML, RAI14, RAPGEF1, RB1CC1, RILPL1, RMDN1, RNF130, SDR9C7, SFTPB, SHTN1, SKAP1, SLC26A8, SLC8B1, SMIM8, SNX11, SRRM4, STAP2, STARD7, SUV39H2, TMC7, TMEM102, TMEM135, TMEM138, TMEM139, TMEM74B, URI1, WDR83, WHRN, ZBTB7B, ZFP36L1
